Paper: PMC12017514 (part 1 of 4)
Source: Rummagene, which extracts columns of genes from supplementary tables. Genes are given as human symbols even where the study used another organism, and not in the table's order.

Column: pgen.1011407.s008.xlsx-AD_Jansen2019_microglia_hmagma-gene_ensg; pgen.1011407.s008.xlsx-AD_Jansen2019_microglia_hmagma-gene_name
Genes (106): ABCA7, ABI3, ADAM10, ADAMTS4, APH1B, APOC1, APOC2, APOC4, APOE, ARHGAP30, ARHGAP45, ARRB2, ATG16L1, ATXN3, BCKDK, BIN1, C17orf114, CAMTA2, CCDC6, CCNH, CCNT2, CLIC1, CLPTM1, CNN2, CPSF2, CSTF1, CTF1, DEDD, DOC2A, DOK3, DRC3, EED, EML2, ERCC1, FBRS, FBXL19, FIMP1, GAL3ST4, GALNT10, GEMIN7, GNGT2, GPC2, HLA-DRA, HLA-DRB1, HLA-DRB5, HLA-E, INCA1, INPP5D, KAT8, LAMTOR4, LOC112694756, MAFK, MARK4, MINDY2, MS4A14, MS4A7, NCK2, NDUFB1, NECTIN2, NYAP1, PFN1, PHB1, PICALM, PITPNA, PLAUR, PLCG2, PLD2, POLR1G, PPP1R13L, PRMT5, PRR14, RAB8B, RAPGEF2, RASA1, RASIP1, RELB, RIN3, RTF2, SC5D, SETD1A, SLC39A13, SLTM, SORL1, SPAG7, SPI1, SPPL2A, STX4, STYX, SUSD3, TLCD3B, TMEM259, TOMM40, TRIB1, TRIP11, USF1, USP6NL, VKORC1, WDR12, ZNF296, ZNF594, ZNF646, ZNF652, ZNF668, ZNF688, ZNF689, ZNF771

Column: pgen.1011407.s008.xlsx-AD_Kunkle2019_microglia_hmagma-gene_ensg; pgen.1011407.s008.xlsx-AD_Kunkle2019_microglia_hmagma-gene_name
Genes (55): ABCA7, APOC1, APOC2, APOC4, APOE, ARHGAP45, ARRB2, ATG16L1, ATXN3, BIN1, C17orf114, CBX3, CLPTM1, CNN2, CPSF2, ELL, GEMIN7, HBEGF, HLA-DQB1, HLA-DRA, HLA-DRB1, HLA-DRB5, HNRNPA2B1, INPP5D, KIF21B, LACTB2, MADD, MARK4, MED11, MGAT4B, MS4A14, MS4A7, MYCL, NDUFB1, NECTIN2, NUP160, OTULIN, PFDN1, PICALM, PSMC3, PTK2B, RELB, RPS6KL1, SC5D, SLC39A13, SORL1, SPI1, SSBP4, TOMM40, TRIP11, TRIT1, TSPAN14, UBE2N, USP6NL, ZNF296

Column: pgen.1011407.s008.xlsx-PD_microglia_hmagma-gene_ensg; pgen.1011407.s008.xlsx-PD_microglia_hmagma-gene_name
Genes (57): ADAM15, ARHGAP27, BCKDK, CCNT2, CNOT7, CPEB2, CTF1, DGKQ, EFNA4-EFNA3, FAM47E, FBRS, FBXL19, FBXL5, FDFT1, FGF20, FMNL1, GPRIN3, IDUA, ITPKB, KANSL1, KAT8, KLHL7, KNTC1, LRRK2, MAP3K14, MAP4K4, MED12L, METTL8, MMRN1, NDUFAF2, NUP42, P2RY12, P2RY13, PLEKHM1, PRR14, RAB29, RNF149, SETD1A, SLC26A1, SLC41A1, SNCA, STX4, SUCNR1, TMEM175, TRIM46, TSSC4, UBE2Q1, VKORC1, VPS37A, ZBED11, ZBTB7B, ZDHHC2, ZNF646, ZNF668, ZNF688, ZNF689, ZNF768

Column: pgen.1011407.s008.xlsx-MS_microglia_hmagma-gene_ensg
Genes (155): ABHD16A, AGPAT1, AHI1, AIF1, ANKDD1A, APAF1, APOM, ARRDC2, ATF6B, ATP6V1G2, BAG6, BCAT2, BCL10, BCL9L, C19orf44, C2, C6orf136, C6orf47, CD27, CD58, CDC73, CDH23, CHD1, CHERP, CIITA, CLEC16A, CLIC1, COL9A2, CORO1A, CSNK2B, CTSC, DDAH2, DDR1, DDX39B, DEXI, DHX16, DIPK1A, DOC2A, EAF2, EHMT2, EPS15L1, FKBPL, FLOT1, GOLGB1, GPANK1, GPSM3, GTF2H4, H3C11, H4C12, HLA-A, HLA-B, HLA-C, HLA-DMA, HLA-DOA, HLA-DPA1, HLA-DPB1, HLA-DQB1, HLA-DRA, HLA-DRB1, HLA-DRB5, HLA-E, HNRNPLL, HSPA1A, HSPA1B, HSPA1L, IER3, IKBIP, IL12RB1, IL15RA, IQCB1, KAT5, L3MBTL3, LST1, LTA, LTB, LTBR, LY6G5C, LY6G6F, LY6G6F-LY6G6D, LYNX1, MACF1, MAPK3, MARCHF1, MAST3, METTL16, MICA, MICB, MSH5, MUCL3, NCR3, NEU1, NFKBIL1, NOTCH4, NRM, OAZ2, OVOL1, PARP15, PBX2, PFKFB3, PIF1, PIK3R2, PLAU, PLEK, PLEKHO2, PPP1R10, PPP1R18, PRRC2A, PRXL2B, PSMB8, PSMB9, PTPRC, PTRHD1, RBM17, REL, RGS1, RLF, RNF19A, RNF5, RO60, RPAP3, RPS6KB1, RXRB, SART1, SCRN2, SFTA2, SIPA1, SLC39A7, SLC44A4, SMCR8, SOCS1, SP140, SRSF7, SYTL3, TAP1, TAP2, TAPBPL, TBX6, TCF4, TNF, TNFRSF14, TNFRSF1A, TOP3A, TSGA10IP, TUBB, TUBD1, UCHL5, VARS1, VARS2, VMP1, VPS52, VSIR, WDR20, ZBTB12, ZNF546, ZNF771

Column: pgen.1011407.s008.xlsx-MS_microglia_hmagma-gene_name
Genes (156): ABHD16A, AGPAT1, AHI1, AIF1, ANKDD1A, APAF1, APOM, ARRDC2, ATF6B, ATP6V1G2, BAG6, BCAT2, BCL10, BCL9L, C19orf44, C2, C6orf136, C6orf47, CD27, CD58, CDC73, CDH23, CHD1, CHERP, CIITA, CLEC16A, CLIC1, COL9A2, CORO1A, CSNK2B, CTSC, DDAH2, DDR1, DDX39B, DEXI, DHX16, DIPK1A, DOC2A, EAF2, EHMT2, EPS15L1, FKBPL, FLOT1, GOLGB1, GPANK1, GPSM3, GTF2H4, H3C11, H4C12, HLA-A, HLA-B, HLA-C, HLA-DMA, HLA-DOA, HLA-DPA1, HLA-DPB1, HLA-DQB1, HLA-DRA, HLA-DRB1, HLA-DRB5, HLA-E, HNRNPLL, HSPA1A, HSPA1B, HSPA1L, IER3, IKBIP, IL12RB1, IL15RA, IQCB1, KAT5, L3MBTL3, LST1, LTA, LTB, LTBR, LY6G5C, LY6G6F, LY6G6F-LY6G6D, LYNX1, MACF1, MAPK3, MARCHF1, MAST3, METTL16, MICA, MICB, MSH5, MUCL3, NCR3, NEU1, NFKBIL1, NOTCH4, NRM, OAZ2, OVOL1, PARP15, PBX2, PFKFB3, PIF1, PIK3R2, PLAU, PLEK, PLEKHO2, PPP1R10, PPP1R18, PRRC2A, PRXL2B, PSG1, PSMB8, PSMB9, PTPRC, PTRHD1, RBM17, REL, RGS1, RLF, RNF19A, RNF5, RO60, RPAP3, RPS6KB1, RXRB, SART1, SCRN2, SFTA2, SIPA1, SLC39A7, SLC44A4, SMCR8, SOCS1, SP140, SRSF7, SYTL3, TAP1, TAP2, TAPBPL, TBX6, TCF4, TNF, TNFRSF14, TNFRSF1A, TOP3A, TSGA10IP, TUBB, TUBD1, UCHL5, VARS1, VARS2, VMP1, VPS52, VSIR, WDR20, ZBTB12, ZNF546, ZNF771

Column: pgen.1011407.s008.xlsx-ALS_microglia_hmagma-gene_ensg; pgen.1011407.s008.xlsx-ALS_microglia_hmagma-gene_name
Genes (114): ABHD16A, ADCK2, AIF1, AIP, ANKS1A, AP5S1, APOM, ARHGAP27, ATF6B, ATP5PD, ATP6V0D1, ATP6V1G2, ATXN3, BAG6, BCS1L, BRAF, C16orf86, C6orf47, C9orf72, CAMLG, CARMIL2, CENPT, CKB, CLCN3, CLIC1, CLN3, CNOT9, COA5, CSNK2B, DCHS1, DDAH2, DEGS1, DGKQ, DHFR2, DHRS11, DLST, EDC4, EFL1, EHMT2, ENKD1, ERGIC1, FCHO1, FNBP1, GAB2, GDF9, GGNBP2, GPANK1, GPX3, HLA-B, HSPA1L, ICA1, IDUA, IFNK, KANSL1, KCTD2, KCTD21, KICS2, LST1, LY6G5C, LY6G6F, LY6G6F-LY6G6D, MEF2C, MLF2, MOB3B, MRPS33, NARS2, NCR3, NDST2, NDUFC2, NDUFC2-KCTD14, NEU1, NFKBIL1, NUTF2, PARD6A, PLEKHM1, PRKCB, PRRC2A, PSKH1, PSMB10, PSMB8, PSMB9, PTPRN, RNF25, SAR1B, SATB1, SAXO2, SCFD1, SHBG, SLC12A4, SLC2A13, SNAI1, TAF10, TBK1, TCP11, TECR, TM6SF1, TMEM175, TNF, TNFSF12, TNFSF12-TNFSF13, TNIP1, TPP1, TRMT61A, TSNAXIP1, TTLL4, UNC50, UQCRQ, USP35, USP37, VARS1, VPS13C, XPOT, ZNF142, ZSWIM8

Column: pgen.1011407.s008.xlsx-SCZ_microglia_hmagma-gene_ensg
Genes (1378): ABCB9, ABHD16A, ABHD2, ABT1, ACHE, ACOT13, ACOT8, ACSF3, ACSS2, ACTB, ACTG1, ACTR1A, ACYP2, ADAM10, ADAM15, ADAMTS6, ADAMTSL4, ADAR, ADGRE3, ADO, ADORA3, ADPRS, ADSL, ADSS2, AFF1, AGBL3, AGO1, AGO3, AGPAT1, AGRP, AIF1, AK3, AKAP1, AKAP10, AKAP7, ALAS1, ALDOA, ALG8, ALKBH5, ALPK3, AMD1, AMT, ANAPC1, ANAPC5, ANAPC7, ANG, ANKH, ANKHD1, ANKHD1-EIF4EBP3, ANKRD10, ANKRD11, ANKRD23, ANKRD39, ANKRD44, ANKRD63, AP1B1, AP1G1, AP3D1, AP3M2, AP5B1, APBA1, APBB3, APEH, APOM, APP, APTX, ARF5, ARFGAP2, ARFGAP3, ARFGEF2, ARHGAP12, ARHGAP21, ARHGAP27, ARHGAP5, ARID5B, ARIH2, ARL14EP, ARL2BP, ARL3, ARL5B, ARMC2, ARMC6, ARPC3, ARRDC3, ASB6, ASIC1, ASPDH, ASPSCR1, ATAT1, ATF4, ATF6B, ATF7IP, ATG12, ATG2A, ATP11A, ATP13A1, ATP2A2, ATP5MC1, ATP5MC2, ATP6V0A1, ATP6V0D1, ATP6V0E1, ATP6V1G1, ATP6V1G2, ATPAF2, ATRAID, ATXN1, ATXN2L, ATXN7, AUTS2, B4GALT1, B9D1, BAG1, BAG4, BAG5, BAG6, BANF1, BATF2, BAZ2A, BCL10, BCL2, BCL2L12, BCL2L2, BCL2L2-PABPN1, BCL9L, BHLHE40, BICD1, BIN1, BLOC1S4, BNIP1, BNIP3L, BNIPL, BORCS7, BRD3, BRD3OS, BRINP2, BRSK2, BRWD1, BTBD1, BTBD18, BTN3A1, BTN3A2, C10orf67, C16orf86, C18orf21, C19orf73, C1orf122, C1orf162, C1orf216, C1orf56, C2, C2CD3, C2orf69, C4orf33, C4orf36, C5, C6orf136, C6orf47, C6orf62, CA8, CACFD1, CACNA2D4, CACNB1, CACYBP, CALHM1, CALHM2, CALM1, CAMSAP2, CAPN2, CAPZA1, CARD19, CARMIL1, CARMIL2, CASP2, CASTOR1, CBR4, CBX6, CCDC122, CCDC134, CCDC157, CCDC39, CCDC57, CCDC6, CCDC63, CCDC71, CCDC83, CCDC88B, CCDC90B, CCNB2, CCP110, CCT7, CCT8, CD14, CD164, CD302, CD40, CDC42SE1, CDC45, CDC73, CDK10, CDK19, CDK2AP1, CDK5R1, CDK9, CDR2L, CDS1, CDT1, CDYL, CEBPE, CELF1, CELSR3, CENPL, CENPM, CENPT, CENPX, CEP170, CERT1, CFAP157, CFAP184, CFL1, CHD1, CHD2, CHD3, CHEK2, CHMP5, CHN2, CHST12, CIAO1, CIAO2A, CISD2, CITED2, CKB, CKS1B, CLASP2, CLCF1, CLCN3, CLDN7, CLDND2, CLIC1, CLP1, CLPTM1, CLSPN, CLTA, CMTM7, CNBP, CNIH4, CNNM2, CNOT11, CNOT7, CNPY3, COA8, COG8, COL8A2, COMMD10, COMMD8, COPA, COPG1, COPS2, CORO1A, COX10, COX11, COX4I1, COX8A, CPLX1, CPT2, CPVL, CREB1, CREB3L4, CREB5, CREBRF, CREM, CRIPT, CRK, CRTC2, CRYZL1, CSE1L, CSK, CSNK1G1, CSNK2B, CTBP1, CTDNEP1, CTDP1, CTNND1, CTRL, CTTNBP2, CTTNBP2NL, CTU2, CUL1, CUL2, CUL3, CXXC5, CYB561D2, CYLD, CYP19A1, CYP2U1, CYRIB, CYSTM1, CYTH3, DAAM1, DAPP1, DARS2, DCAF8, DCHS1, DDAH2, DDB2, DDR1, DDX39B, DDX55, DDX56, DDX6, DENND2A, DENND2C, DENND4B, DEPDC1, DGCR8, DHRS11, DHX9, DIP2B, DIPK1A, DIRAS1, DLG2, DLST, DNAAF9, DNAH1, DNAH7, DNAJA1, DNAJC18, DNMT3A, DOC2A, DOK3, DOLPP1, DOP1A, DOT1L, DPEP2, DPH1, DPP4, DRC3, DSN1, DST, DTWD1, DUS2, DUSP2, DUSP7, EDC4, EFCAB5, EFHB, EFL1, EFNA4, EFNA4-EFNA3, EGR1, EGR2, EHD1, EHMT2, EID2B, EID3, EIF1AD, EIF2B1, EIF2B2, EIF2S2, EIF3B, EIF4A2, EIF4EBP3, ELAVL4, ELF2, ELMO2, ELP2, ELP5, EMC8, EMILIN1, EML6, ENKD1, ENKUR, ENTR1, EP300, EPB41, EPB41L2, EPB41L3, EPHX3, EPM2AIP1, EPN2, EPN3, EPOR, ERCC4, ERI1, ERI3, ERLIN2, ESPL1, ESRP2, ETFB, ETV5, ETV6, EXTL2, EZH2, FAAP20, FAM117A, FAM117B, FAM120A, FAM120AOS, FAM120B, FAM168A, FAM174C, FAM216A, FAM227B, FAM229B, FAM47E, FAM53B, FAM89B, FANCG, FANCL, FBRS, FBXL18, FBXO11, FBXO45, FBXO9, FCGRT, FEM1C, FER, FES, FGD3, FGR, FHIT, FIMP1, FKBPL, FLOT1, FLT3LG, FMN1, FMNL1, FMNL2, FMNL3, FMO5, FNDC7, FOSL2, FOXN2, FOXO3, FPGS, FPR1, FPR2, FPR3, FRMD4B, FSCN1, FSIP1, FURIN, FUT1, FZD8, GABPB2, GALK2, GALNT10, GALNT4, GAS2L1, GAS6, GATAD2A, GATAD2B, GCC1, GCH1, GCLC, GDE1, GEMIN6, GET1-SH3BGR, GGA3, GGNBP2, GGT7, GID4, GJA9, GLDN, GLMN, GLRX2, GLT8D1, GLTP, GMEB2, GMNN, GNA13, GNB1, GNL3, GOSR1, GPANK1, GPATCH2L, GPN3, GPR137C, GPR155, GPR162, GPSM3, GPX1, GRB2, GRPEL1, GSE1, GSS, GSTO1, GSTO2, GTF2H3, GTF2H4, GTF2I, GTF3C6, H1-2, H1-5, H2AC11, H2AC12, H2AC13, H2AC15, H2AC17, H2AC6, H2AC7, H2AC8, H2AZ1, H2AZ2, H2BC10, H2BC11, H2BC12, H2BC13, H2BC15, H2BC17, H2BC3, H2BC4, H2BC6, H3C10, H3C11, H3C12, H3C3, H3C4, H3C8, H4C11, H4C12, H4C13, H4C16, H4C4, H4C5, H4C8, HARS1, HARS2, HAX1, HDDC3, HECTD1, HEXIM1, HIC1, HID1, HIRA, HIVEP1, HLA-A, HLA-B, HLA-C, HLA-DMA, HLA-DOA, HLA-DPA1, HLA-DPB1, HLA-DQB1, HLA-DRA, HLA-DRB1, HLA-DRB5, HLA-E, HMGCR, HMGN4, HNRNPA1, HNRNPK, HSBP1L1, HSCB, HSDL2, HSP90AB1, HSPA13, HSPA1A, HSPA1B, HSPA1L, HSPA9, HSPD1, HSPE1, HSPE1-MOB4, HUS1, HVCN1, IBTK, ICE2, IDH1, IER2, IER3, IER5, IFNAR2-IL10RB, IFNGR2, IFT81, IGBP1C, IGSF6, IGSF8, IK, IL11RA, ILK, INHBA, INKA2, INPP5B, IPCEF1, IQCH, IREB2, IRF8, ISY1, ISY1-RAB43, ITPKB, ITSN1, IZUMO1, IZUMO4, JADE1, JKAMP, JMJD1C, JMJD6, JOSD2, JPT1, JRK, JSRP1, JTB, KALRN, KANSL1, KAT5, KAT7, KBTBD4, KCNAB3, KCNMA1, KCNQ3, KCTD14, KDM4B, KDM4C, KHDC4, KHK, KIAA0319L, KIAA0513, KIF16B, KIF21B, KIF2A, KIF5B, KLC1, KLF10, KLF13, KLF16, KLF2, KLF6, KLHDC8B, KLHL2, KLHL21, KLHL9, KMT2E, KMT5A, KNTC1, KTN1, L3HYPDH, LACC1, LAMTOR2, LDLRAD4, LETM2, LIN7B, LNX2, LOC112694756, LOC128031835, LOC728743, LONRF1, LPXN, LRCH1, LRP1, LRP3, LRP8, LRRC4, LRRC45, LRSAM1, LSM1, LSM7, LST1, LTA, LTB, LTBP2, LY6G5C, LY6G6F, LY6G6F-LY6G6D, LY75, LY75-CD302, LYSMD4, MAD1L1, MAFK, MAIP1, MAN1A1, MAN2A1, MAN2A2, MANBA, MAP1LC3A, MAP3K11, MAP3K14, MAP3K7CL, MAP7D1, MAPK10, MAPK3, MAPK7, MAPRE3, MARCHF7, MARCKS, MARK2, MAX, MBD5, MCM3, MDM4, MED19, MED30, MED8, MEF2C, MERTK, METTL21A, METTL9, MGAT4B, MICA, MICAL1, MICB, MICU3, MIMS1, MINDY2, MITF, MKLN1, MKRN2, MKRN2OS, MLF2, MLH1, MLXIP, MMD, MMP9, MMRN1, MOB3A, MOB3B, MOB4, MON1A, MOV10, MPHOSPH9, MRM2, MRPL40, MRPL58, MRPS18B, MRPS33, MRPS7, MRRF, MRTFA, MSH5, MSH6, MSI2, MSL2, MSR1, MST1R, MTFP1, MTHFD1, MTMR11, MTMR4, MTRFR, MUCL3, MVD, MYBPC2, MYCBP, MYH7B, MYL11, MYO1C, MYO1D, MYO5A, MYRF, MZF1, NAA40, NAB2, NAGA, NANS, NAP1L1, NBEAL1, NCK1, NCKIPSD, NCOA5, NCOR2, NCR3, NCSTN, NDUFA13, NDUFA2, NDUFA6, NDUFAF2, NDUFAF8, NDUFB4, NDUFB6, NDUFC2, NDUFC2-KCTD14, NDUFS3, NEDD9, NEK4, NEMP1, NEU1, NEURL2, NF2, NFAM1, NFATC3, NFIA, NFKBIA, NFKBIL1, NICN1, NIN, NINJ1, NKG7, NLK, NLRC5, NMB, NMT2, NOD2, NOL7, NOSIP, NOTCH4, NPIPB2, NPRL2, NR4A2, NRBF2, NRM, NRP1, NSD3, NSUN2, NSUN6, NT5C3A, NT5DC2, NTMT1, NUCLEOLIN, NUDCD3, NUDT1, NUFIP2, NUP50, NUP85, NUTF2, OAZ1, OAZ2, ODAD3, OLA1, OSBPL3, OTUD1, OTULIN, OVCA2, OVOL1, P3H2, PABPC1L, PABPC4, PACSIN2, PACSIN3, PAG1, PAICS, PAIP2, PARD6A, PARP8, PBRM1, PBX2, PBXIP1, PCBP4, PCCB, PCDHGA12, PCDHGC4, PCLAF, PCNX3, PDE4B, PDF, PEA15, PEAK3, PEX19, PEX39, PGAP1, PGM3, PHACTR1, PHETA2, PHF3, PHLPP2, PIGF, PIGN, PIGO, PIGU, PIK3C2A, PIK3C2B, PIP5KL1, PIPOX, PJA2, PLA2G12A, PLA2G15, PLAAT3, PLBD1, PLCB2, PLCL2, PLEKHB1, PLEKHG2, PLEKHG4, PLEKHH3, PLEKHM1, PLEKHO1, PLTP, PLXNA2, PMPCA, PMVK, POC1A, POC1B, POC1B-GALNT4, POLD4, POLK, POLR1C, PPAT, PPDPF, PPFIA3, PPIA, PPIB, PPIL6, PPM1J, PPM1M, PPP1CA, PPP1CB, PPP1CC, PPP1R10, PPP1R12C, PPP1R14B, PPP1R15B, PPP1R18, PPP1R1B, PPP1R21, PPP1R3B, PPP2R2A, PPP2R3C, PPP2R5B, PPP2R5E, PPP3CA, PPP3CC, PPP3R1, PPTC7, PRADC1, PRDM15, PRDX6, PRIM2, PRKAB2, PRKCD, PRKCSH, PRMT1, PRMT7, PRORP, PRP4K, PRPF40B, PRR14, PRRC2A, PRRG2, PSKH1, PSMA4, PSMB10, PSMB4, PSMB8, PSMB9, PSMD11, PSME3IP1, PSMG1, PSMG3, PTBP3, PTDSS2, PTGES3, PTK2B, PTPA, PTPMT1, PUF60, PUS1, QARS1, QKI, QNG1, QPCT, QTMAN, RAB13, RAB14, RAB2A, RAB5A, RAB5IF, RAB8B, RABGAP1L, RAC3, RAD51C, RAD9A, RAD9B, RAI1, RALBP1, RALY, RANBP1, RANBP10, RAP1GAP2, RASA3, RASIP1, RASL10A, RBBP5, RBM34, RBMS3, RBPJ, RBX1, RCBTB1, RCE1, REEP3, RELA, RELT, RER1, RERE, REV3L, RFT1, RGS9, RHBDD2, RHOA, RHOC, RHOQ, RHOT2, RIC1, RILPL2, RIPOR1, RMI1, RNASE4, RNASEH2C, RNF111, RNF123, RNF166, RNF175, RNF215, RNF227, RNF38, RNF4, RNF5, RNMT, RO60, RPAP2, RPL12, RPL13, RPL13A, RPL18, RPL29, RPRD2, RPS11, RPS13, RPS27, RPS6KA4, RPS6KL1, RPTOR, RRAS, RRM2, RRP9, RSPRY1, RSRC2, RTN4, RTN4RL1, RUBCN, RUSC2, RWDD2A, SAE1, SAMM50, SAR1B, SATB1, SAXO2, SBNO1, SCAF1, SCAMP1, SCAMP2, SCFD1, SCML4, SCRIB, SDCCAG8, SDHAF4, SDK1, SEC11A, SEC14L2, SEC62, SELENOH, SEMA4C, SEMA6C, SEMA6D, SEMA7A, SEPTIN1, SEPTIN3, SEPTIN4, SERGEF, SERINC5, SERPINB6, SESN1, SETD5, SETDB2, SF3A1, SF3B1, SF3B4, SFMBT1, SFMBT2, SFTA2, SFXN2, SGSM3, SGTA, SH2B1, SH3RF1, SIGLEC10, SIGLEC8, SIPA1, SIPA1L3, SIRPB1, SIRT5, SKA2, SLC12A4, SLC12A5, SLC12A9, SLC25A12, SLC2A6, SLC35A4, SLC35H1, SLC39A1, SLC39A10, SLC39A13, SLC39A6, SLC41A1, SLC44A4, SLC45A1, SLC60A2, SLC66A2, SLC68A1, SLC7A6, SLC7A6OS, SLC9B1, SLC9B2, SLIT2, SLTM, SMARCA5, SMARCD1, SMC5, SMDT1, SMG6, SMIM10L3, SMIM15, SMPD2, SMU1, SMYD5, SNCA, SNRNP200, SNRPA1, SNU13, SNX1, SNX20, SNX22, SNX29, SNX32, SNX8, SOCS4, SP3, SPACA6, SPATA24, SPATA2L, SPCS1, SPECC1, SPG7, SPHK1, SPHK2, SPOP, SPRY1, SRA1, SREBF1, SREBF2, SRF, SRP14, SRRT, SRSF6, SRSF7, SSH2, ST6GALNAC4, ST6GALNAC6, ST7L, STAG1, STAMBP, STARD7, STAT5B, STAT6, STIMATE, STIMATE-MUSTN1, STIP1, STK17B, STK4, STOML2, STX10, STXBP3, STXBP4, SUCLG2, SUFU, SUMO2, SZT2, TADA1, TADA2B, TAF10, TAF12, TAP1, TAP2, TARS2, TARS3, TBC1D10A, TBC1D10B, TBC1D10C, TBC1D14, TBC1D15, TBC1D19, TBC1D2, TBC1D8, TBCC, TBL1XR1, TBX6, TCF20, TCF4, TCTA, TCTN1, TDP2, TECR, TERF2, TEX14, TGIF2, THAP11, THAP3, THNSL1, THOC5, THOC7, TIMELESS, TIMM10, TIMM50, TIPE2, TIPE3, TKT, TLCD3B, TLE3, TLE4, TM7SF2, TM9SF3, TMBIM6, TMCO6, TMED2, TMED4, TMED7, TMED7-TICAM2, TMEM108, TMEM126B, TMEM127, TMEM170B, TMEM214, TMEM238, TMEM259, TMEM268, TMEM50B, TMEM87B, TMIGD3, TMX2, TNF, TNFAIP8, TNFRSF11A, TNRC18, TOB2, TOM1L2, TOMM20, TOMM34, TOP6BL, TOPORS, TOR1B, TOR2A, TPM3, TPP1, TPP2, TRA2B, TRAF3IP2, TRANK1, TRAPPC1, TRAPPC3, TRIB2, TRIM37, TRIM62, TRIM8, TRIP4, TRMT1, TRMT2A, TRMT61A, TRNAU1AP, TRPC4AP, TRPS1, TRPV4, TSLIG2, TSN, TSNAXIP1, TSPAN16, TSSK6, TTC12, TTC14, TTC16, TTC28, TTYH3, TUBB, TUBE1, TUBGCP6, TWF2, TWSG1, TXNL4A, TXNRD1, TYW5, UBA7, UBALD1, UBAP2L, UBE2D2, UBE2D3, UBE2L6, UBE2N, UBE2Q1, UBE3D, UBE4A, UBLCP1, UBQLN4, UCHL5, UCP2, UFSP1, UHRF1, ULK3, UNC79, UPP1, UQCC2, UQCC5, UROS, USP19, USP24, USP36, USP4, USP42, UVSSA, VARS1, VARS2, VCP, VEGFA, VPS29, VPS35L, VPS37A, VPS45, VPS52, VPS8, VRK2, WAPL, WBP1L, WBP2NL, WDFY3, WDHD1, WDR18, WDR26, WDR55, WDR73, WDR82, WDR90, WIPF1, XBP1, YBEY, YIPF3, YPEL1, YPEL3, YRDC, YWHAE, ZBTB1, ZBTB12, ZBTB18, ZBTB25, ZBTB37, ZBTB48, ZBTB7B, ZC3H4, ZCCHC14, ZDHHC14, ZDHHC2, ZDHHC5, ZEB2, ZER1, ZFHX3, ZFP36L1, ZFP91, ZMAT2, ZNF101, ZNF165, ZNF184, ZNF335, ZNF362, ZNF385A, ZNF48, ZNF491, ZNF503, ZNF518A, ZNF581, ZNF592, ZNF594, ZNF625, ZNF627, ZNF644, ZNF768, ZNF771, ZNF778, ZNF784, ZNF79, ZNHIT2, ZSCAN2, ZSWIM1, ZSWIM6

Column: pgen.1011407.s008.xlsx-SCZ_microglia_hmagma-gene_name
Genes (1383): ABCB9, ABHD16A, ABHD2, ABT1, ACHE, ACOT13, ACOT8, ACSF3, ACSS2, ACTB, ACTG1, ACTR1A, ACYP2, ADAM10, ADAM15, ADAMTS6, ADAMTSL4, ADAR, ADGRE3, ADO, ADORA3, ADPRS, ADSL, ADSS2, AFF1, AGBL3, AGO1, AGO3, AGPAT1, AGRP, AIF1, AK3, AKAP1, AKAP10, AKAP7, ALAS1, ALDOA, ALG8, ALKBH5, ALPK3, AMD1, AMT, ANAPC1, ANAPC5, ANAPC7, ANG, ANKH, ANKHD1, ANKHD1-EIF4EBP3, ANKRD10, ANKRD11, ANKRD23, ANKRD39, ANKRD44, ANKRD63, AP1B1, AP1G1, AP3D1, AP3M2, AP5B1, APBA1, APBB3, APEH, APOM, APP, APTX, ARF5, ARFGAP2, ARFGAP3, ARFGEF2, ARHGAP12, ARHGAP21, ARHGAP27, ARHGAP5, ARID5B, ARIH2, ARL14EP, ARL2BP, ARL3, ARL5B, ARMC2, ARMC6, ARPC3, ARRDC3, ASB6, ASIC1, ASPDH, ASPSCR1, ATAT1, ATF4, ATF6B, ATF7IP, ATG12, ATG2A, ATP11A, ATP13A1, ATP2A2, ATP5MC1, ATP5MC2, ATP6V0A1, ATP6V0D1, ATP6V0E1, ATP6V1G1, ATP6V1G2, ATPAF2, ATRAID, ATXN1, ATXN2L, ATXN7, AUTS2, B4GALT1, B9D1, BAG1, BAG4, BAG5, BAG6, BANF1, BATF2, BAZ2A, BCL10, BCL2, BCL2L12, BCL2L2, BCL2L2-PABPN1, BCL9L, BHLHE40, BICD1, BIN1, BLOC1S4, BNIP1, BNIP3L, BNIPL, BORCS7, BRD3, BRD3OS, BRINP2, BRSK2, BRWD1, BTBD1, BTBD18, BTN3A1, BTN3A2, C10orf67, C16orf86, C18orf21, C19orf73, C1orf122, C1orf162, C1orf216, C1orf56, C2, C2CD3, C2orf69, C4orf33, C4orf36, C5, C6orf136, C6orf47, C6orf62, CA8, CACFD1, CACNA2D4, CACNB1, CACYBP, CALHM1, CALHM2, CALM1, CAMSAP2, CAPN2, CAPZA1, CARD19, CARMIL1, CARMIL2, CASP2, CASTOR1, CBR4, CBX6, CCDC122, CCDC134, CCDC157, CCDC39, CCDC57, CCDC6, CCDC63, CCDC71, CCDC83, CCDC88B, CCDC90B, CCNB2, CCP110, CCT7, CCT8, CD14, CD164, CD302, CD40, CDC42SE1, CDC45, CDC73, CDK10, CDK19, CDK2AP1, CDK5R1, CDK9, CDR2L, CDS1, CDT1, CDYL, CEBPE, CELF1, CELSR3, CENPL, CENPM, CENPT, CENPX, CEP170, CERT1, CFAP157, CFAP184, CFL1, CHD1, CHD2, CHD3, CHEK2, CHMP5, CHN2, CHST12, CIAO1, CIAO2A, CISD2, CITED2, CKB, CKS1B, CLASP2, CLCF1, CLCN3, CLDN7, CLDND2, CLIC1, CLP1, CLPTM1, CLSPN, CLTA, CMTM7, CNBP, CNIH4, CNNM2, CNOT11, CNOT7, CNPY3, COA8, COG8, COL8A2, COMMD10, COMMD8, COPA, COPG1, COPS2, CORO1A, COX10, COX11, COX4I1, COX8A, CPLX1, CPT2, CPVL, CREB1, CREB3L4, CREB5, CREBRF, CREM, CRIPT, CRK, CRTC2, CRYZL1, CRYZL2P-SEC16B, CSE1L, CSK, CSNK1G1, CSNK2B, CTBP1, CTDNEP1, CTDP1, CTNND1, CTRL, CTTNBP2, CTTNBP2NL, CTU2, CUL1, CUL2, CUL3, CXXC5, CYB561D2, CYLD, CYP19A1, CYP2U1, CYRIB, CYSTM1, CYTH3, DAAM1, DAPP1, DARS2, DCAF8, DCHS1, DDAH2, DDB2, DDR1, DDX39B, DDX55, DDX56, DDX6, DENND2A, DENND2C, DENND4B, DEPDC1, DGCR8, DHRS11, DHX9, DIP2B, DIPK1A, DIRAS1, DLG2, DLST, DNAAF9, DNAH1, DNAH7, DNAJA1, DNAJC18, DNMT3A, DOC2A, DOK3, DOLPP1, DOP1A, DOT1L, DPEP2, DPH1, DPP4, DRC3, DSN1, DST, DTWD1, DUS2, DUSP2, DUSP7, EDC4, EFCAB5, EFHB, EFL1, EFNA4, EFNA4-EFNA3, EGR1, EGR2, EHD1, EHMT2, EID2B, EID3, EIF1AD, EIF2B1, EIF2B2, EIF2S2, EIF3B, EIF4A2, EIF4EBP3, ELAVL4, ELF2, ELMO2, ELP2, ELP5, EMC8, EMILIN1, EML6, ENKD1, ENKUR, ENTR1, EP300, EPB41, EPB41L2, EPB41L3, EPHX3, EPM2AIP1, EPN2, EPN3, EPOR, ERCC4, ERI1, ERI3, ERLIN2, ESPL1, ESRP2, ETFB, ETV5, ETV6, EXTL2, EZH2, FAAP20, FAM117A, FAM117B, FAM120A, FAM120AOS, FAM120B, FAM168A, FAM174C, FAM216A, FAM227B, FAM229B, FAM47E, FAM53B, FAM89B, FANCG, FANCL, FBRS, FBXL18, FBXO11, FBXO45, FBXO9, FCGRT, FEM1C, FER, FES, FGD3, FGR, FHIT, FIMP1, FKBPL, FLOT1, FLT3LG, FMN1, FMNL1, FMNL2, FMNL3, FMO5, FNDC7, FOSL2, FOXN2, FOXO3, FPGS, FPR1, FPR2, FPR3, FRMD4B, FSCN1, FSIP1, FURIN, FUT1, FZD8, GABPB2, GALK2, GALNT10, GALNT4, GAS2L1, GAS6, GATAD2A, GATAD2B, GCC1, GCH1, GCLC, GDE1, GEMIN6, GET1-SH3BGR, GGA3, GGNBP2, GGT7, GID4, GJA9, GLDN, GLMN, GLRX2, GLT8D1, GLTP, GMEB2, GMNN, GNA13, GNB1, GNL3, GOSR1, GPANK1, GPATCH2L, GPN3, GPR137C, GPR155, GPR162, GPSM3, GPX1, GRB2, GRPEL1, GSE1, GSS, GSTO1, GSTO2, GTF2H3, GTF2H4, GTF2I, GTF3C6, H1-2, H1-5, H2AC11, H2AC12, H2AC13, H2AC15, H2AC17, H2AC6, H2AC7, H2AC8, H2AZ1, H2AZ2, H2BC10, H2BC11, H2BC12, H2BC13, H2BC15, H2BC17, H2BC3, H2BC4, H2BC6, H3C10, H3C11, H3C12, H3C3, H3C4, H3C8, H4C11, H4C12, H4C13, H4C4, H4C5, H4C8, HARS1, HARS2, HAX1, HDDC3, HECTD1, HEXIM1, HFE, HIC1, HID1, HIRA, HIVEP1, HLA-A, HLA-B, HLA-C, HLA-DMA, HLA-DOA, HLA-DPA1, HLA-DPB1, HLA-DQB1, HLA-DRA, HLA-DRB1, HLA-DRB5, HLA-E, HMGCR, HMGN4, HNRNPA1, HNRNPK, HSBP1L1, HSCB, HSDL2, HSP90AB1, HSPA13, HSPA1A, HSPA1B, HSPA1L, HSPA9, HSPD1, HSPE1, HSPE1-MOB4, HUS1, HVCN1, IBTK, ICE2, IDH1, IER2, IER3, IER5, IFNAR2-IL10RB, IFNGR2, IFT81, IGBP1C, IGSF6, IGSF8, IK, IL11RA, ILK, INHBA, INKA2, INPP5B, IPCEF1, IQCH, IREB2, IRF8, ISY1, ISY1-RAB43, ITPKB, ITSN1, IZUMO1, IZUMO4, JADE1, JKAMP, JMJD1C, JMJD6, JOSD2, JPT1, JRK, JSRP1, JTB, KALRN, KANSL1, KAT5, KAT7, KBTBD4, KCNAB3, KCNMA1, KCNQ3, KCTD14, KDM4B, KDM4C, KHDC4, KHK, KIAA0319L, KIAA0513, KIF16B, KIF21B, KIF2A, KIF5B, KLC1, KLF10, KLF13, KLF16, KLF2, KLF6, KLHDC8B, KLHL2, KLHL21, KLHL9, KMT2E, KMT5A, KNTC1, KTN1, L3HYPDH, LACC1, LAMTOR2, LDLRAD4, LETM2, LIN7B, LNX2, LOC112694756, LOC128031835, LOC728743, LONRF1, LPXN, LRCH1, LRP1, LRP3, LRP8, LRRC4, LRRC45, LRSAM1, LSM1, LSM7, LST1, LTA, LTB, LTBP2, LY6G5C, LY6G6F, LY6G6F-LY6G6D, LY75, LY75-CD302, LYSMD4, MAD1L1, MAFK, MAIP1, MAN1A1, MAN2A1, MAN2A2, MANBA, MAP1LC3A, MAP3K11, MAP3K14, MAP3K7CL, MAP7D1, MAPK10, MAPK3, MAPK7, MAPRE3, MARCHF7, MARCKS, MARK2, MAX, MBD5, MCM3, MDM4, MED19, MED30, MED8, MEF2C, MERTK, METTL21A, METTL9, MGAT4B, MICA, MICAL1, MICB, MICU3, MIMS1, MINDY2, MITF, MKLN1, MKRN2, MKRN2OS, MLF2, MLH1, MLXIP, MMD, MMP9, MMRN1, MOB3A, MOB3B, MOB4, MON1A, MOV10, MPHOSPH9, MRM2, MRPL40, MRPL58, MRPS18B, MRPS33, MRPS7, MRRF, MRTFA, MSH5, MSH6, MSI2, MSL2, MSR1, MST1R, MTFP1, MTHFD1, MTMR11, MTMR4, MTRFR, MUCL3, MVD, MYBPC2, MYCBP, MYH7B, MYL11, MYO1C, MYO1D, MYO5A, MYRF, MZF1, NAA40, NAB2, NAGA, NANS, NAP1L1, NBEAL1, NCK1, NCKIPSD, NCOA5, NCOR2, NCR3, NCSTN, NDUFA13, NDUFA2, NDUFA6, NDUFAF2, NDUFAF8, NDUFB4, NDUFB6, NDUFC2, NDUFC2-KCTD14, NDUFS3, NEDD9, NEK4, NEMP1, NEU1, NEURL2, NF2, NFAM1, NFATC3, NFIA, NFKBIA, NFKBIL1, NICN1, NIN, NINJ1, NKG7, NLK, NLRC5, NMB, NMT2, NOD2, NOL7, NOSIP, NOTCH4, NPEPL1, NPIPB2, NPRL2, NR4A2, NRBF2, NRM, NRP1, NSD3, NSUN2, NSUN6, NT5C3A, NT5DC2, NTMT1, NUCLEOLIN, NUDCD3, NUDT1, NUFIP2, NUP50, NUP85, NUTF2, OAZ1, OAZ2, ODAD3, OLA1, OSBPL3, OTUD1, OTULIN, OVCA2, OVOL1, P3H2, PABPC1L, PABPC4, PACSIN2, PACSIN3, PAG1, PAICS, PAIP2, PARD6A, PARP8, PBRM1, PBX2, PBXIP1, PCBP4, PCCB, PCDHGA12, PCDHGC4, PCLAF, PCNX3, PDE4B, PDF, PEA15, PEAK3, PEX19, PEX39, PGAP1, PGM3, PHACTR1, PHETA2, PHF3, PHLPP2, PIGF, PIGN, PIGO, PIGU, PIK3C2A, PIK3C2B, PIP5KL1, PIPOX, PJA2, PLA2G12A, PLA2G15, PLAAT3, PLBD1, PLCB2, PLCL2, PLEKHB1, PLEKHG2, PLEKHG4, PLEKHH3, PLEKHM1, PLEKHO1, PLTP, PLXNA2, PMPCA, PMVK, POC1A, POC1B, POC1B-GALNT4, POLD4, POLK, POLR1C, PPAT, PPDPF, PPFIA3, PPIA, PPIB, PPIL6, PPM1J, PPM1M, PPP1CA, PPP1CB, PPP1CC, PPP1R10, PPP1R12C, PPP1R14B, PPP1R15B, PPP1R18, PPP1R1B, PPP1R21, PPP1R3B, PPP2R2A, PPP2R3C, PPP2R5B, PPP2R5E, PPP3CA, PPP3CC, PPP3R1, PPTC7, PRADC1, PRDM15, PRDX6, PRIM2, PRKAB2, PRKCD, PRKCSH, PRMT1, PRMT7, PRORP, PRP4K, PRPF40B, PRR14, PRRC2A, PRRG2, PSG1, PSKH1, PSMA4, PSMB10, PSMB4, PSMB8, PSMB9, PSMD11, PSME3IP1, PSMG1, PSMG3, PTBP3, PTDSS2, PTGES3, PTK2B, PTPA, PTPMT1, PUF60, PUS1, QARS1, QKI, QNG1, QPCT, QTMAN, RAB13, RAB14, RAB2A, RAB5A, RAB5IF, RAB8B, RABGAP1L, RAC3, RAD51C, RAD9A, RAD9B, RAI1, RALBP1, RALY, RANBP1, RANBP10, RAP1GAP2, RASA3, RASIP1, RASL10A, RBBP5, RBM34, RBMS3, RBPJ, RBX1, RCBTB1, RCE1, REEP3, RELA, RELT, RER1, RERE, REV3L, RFT1, RGS9, RHBDD2, RHOA, RHOC, RHOQ, RHOT2, RIC1, RILPL2, RIPOR1, RMI1, RNASE4, RNASEH2C, RNF111, RNF123, RNF166, RNF175, RNF215, RNF227, RNF38, RNF4, RNF5, RNMT, RO60, RPAP2, RPL12, RPL13, RPL13A, RPL18, RPL29, RPRD2, RPS11, RPS13, RPS27, RPS6KA4, RPS6KL1, RPTOR, RRAS, RRM2, RRP9, RSPRY1, RSRC2, RTN4, RTN4RL1, RUBCN, RUSC2, RWDD2A, SAE1, SAMM50, SAR1B, SATB1, SAXO2, SBNO1, SCAF1, SCAMP1, SCAMP2, SCFD1, SCML4, SCNM1, SCRIB, SDCCAG8, SDHAF4, SDK1, SEC11A, SEC14L2, SEC62, SELENOH, SEMA4C, SEMA6C, SEMA6D, SEMA7A, SEPTIN1, SEPTIN3, SEPTIN4, SERGEF, SERINC5, SERPINB6, SESN1, SETD5, SETDB2, SF3A1, SF3B1, SF3B4, SFMBT1, SFMBT2, SFTA2, SFXN2, SGSM3, SGTA, SH2B1, SH3RF1, SIGLEC10, SIGLEC8, SIPA1, SIPA1L3, SIRPB1, SIRT5, SKA2, SLC12A4, SLC12A5, SLC12A9, SLC25A12, SLC2A6, SLC35A4, SLC35H1, SLC39A1, SLC39A10, SLC39A13, SLC39A6, SLC41A1, SLC44A4, SLC45A1, SLC60A2, SLC66A2, SLC68A1, SLC7A6, SLC7A6OS, SLC9B1, SLC9B2, SLIT2, SLTM, SMARCA5, SMARCD1, SMC5, SMDT1, SMG6, SMIM10L3, SMIM15, SMPD2, SMU1, SMYD5, SNCA, SNRNP200, SNRPA1, SNU13, SNX1, SNX20, SNX22, SNX29, SNX32, SNX8, SOCS4, SP3, SPACA6, SPATA24, SPATA2L, SPCS1, SPECC1, SPG7, SPHK1, SPHK2, SPOP, SPRY1, SRA1, SREBF1, SREBF2, SRF, SRP14, SRRT, SRSF6, SRSF7, SSH2, ST6GALNAC4, ST6GALNAC6, ST7L, STAG1, STAMBP, STARD7, STAT5B, STAT6, STIMATE, STIMATE-MUSTN1, STIP1, STK17B, STK4, STOML2, STX10, STXBP3, STXBP4, SUCLG2, SUFU, SUMO2, SZT2, TADA1, TADA2B, TAF10, TAF12, TAP1, TAP2, TARS2, TARS3, TBC1D10A, TBC1D10B, TBC1D10C, TBC1D14, TBC1D15, TBC1D19, TBC1D2, TBC1D7, TBC1D8, TBCC, TBL1XR1, TBX6, TCF20, TCF4, TCTA, TCTN1, TDP2, TECR, TERF2, TEX14, TGIF2, THAP11, THAP3, THNSL1, THOC5, THOC7, TIMELESS, TIMM10, TIMM50, TIPE2, TIPE3, TKT, TLCD3B, TLE3, TLE4, TM7SF2, TM9SF3, TMBIM6, TMCO6, TMED2, TMED4, TMED7, TMED7-TICAM2, TMEM108, TMEM126B, TMEM127, TMEM170B, TMEM214, TMEM238, TMEM259, TMEM268, TMEM50B, TMEM87B, TMIGD3, TMX2, TNF, TNFAIP8, TNFRSF11A, TNRC18, TOB2, TOM1L2, TOMM20, TOMM34, TOP6BL, TOPORS, TOR1B, TOR2A, TPM3, TPP1, TPP2, TRA2B, TRAF3IP2, TRANK1, TRAPPC1, TRAPPC3, TRIB2, TRIM37, TRIM62, TRIM8, TRIP4, TRMT1, TRMT2A, TRMT61A, TRNAU1AP, TRPC4AP, TRPS1, TRPV4, TSLIG2, TSN, TSNAXIP1, TSPAN16, TSSK6, TTC12, TTC14, TTC16, TTC28, TTYH3, TUBB, TUBE1, TUBGCP6, TWF2, TWSG1, TXNL4A, TXNRD1, TYW5, UBA7, UBALD1, UBAP2L, UBE2D2, UBE2D3, UBE2L6, UBE2N, UBE2Q1, UBE3D, UBE4A, UBLCP1, UBQLN4, UCHL5, UCP2, UFSP1, UHRF1, ULK3, UNC79, UPP1, UQCC2, UQCC5, UROS, USP19, USP24, USP36, USP4, USP42, UVSSA, VARS1, VARS2, VCP, VEGFA, VPS29, VPS35L, VPS37A, VPS45, VPS52, VPS8, VRK2, WAPL, WBP1L, WBP2NL, WDFY3, WDHD1, WDR18, WDR26, WDR55, WDR73, WDR82, WDR90, WIPF1, XBP1, YBEY, YIPF3, YPEL1, YPEL3, YRDC, YWHAE, ZBTB1, ZBTB12, ZBTB18, ZBTB25, ZBTB37, ZBTB48, ZBTB7B, ZC3H4, ZCCHC14, ZDHHC14, ZDHHC2, ZDHHC5, ZEB2, ZER1, ZFHX3, ZFP36L1, ZFP91, ZMAT2, ZNF101, ZNF165, ZNF184, ZNF335, ZNF362, ZNF385A, ZNF48, ZNF491, ZNF503, ZNF518A, ZNF581, ZNF592, ZNF594, ZNF625, ZNF627, ZNF644, ZNF768, ZNF771, ZNF778, ZNF784, ZNF79, ZNHIT2, ZSCAN2, ZSWIM1, ZSWIM6

Column: pgen.1011407.s008.xlsx-AD_Jansen2019_neurons_hmagma-gene_ensg; pgen.1011407.s008.xlsx-AD_Jansen2019_neurons_hmagma-gene_name
Genes (61): ADAM10, ADAMTS4, APH1B, ARHGAP45, ASCL5, BCL7C, BIN1, C17orf107, CCDC6, CCNT2, CHRNE, CLU, COG4, CTF1, CTSW, DOC2A, EIF4G3, ENAH, ERCC1, EXOC3L2, FAM193B, FIBP, GEMIN7, ICA1L, KAT8, LOC128092252, MARK4, MINDY2, NDUFS2, NECTIN2, NGEF, ORAI3, PFKFB2, PICALM, PLEKHA1, PPOX, PPP1R37, PRR14, PRSS53, RAPGEF2, RASIP1, RBM23, SETD1A, SLTM, SORL1, SPPL2A, STX1B, TAOK2, TLCD3B, TMEM106B, TMEM219, UFC1, VKORC1, YOD1, ZKSCAN1, ZNF296, ZNF629, ZNF646, ZNF668, ZNF689, ZYX

Column: pgen.1011407.s008.xlsx-AD_Kunkle2019_neurons_hmagma-gene_ensg; pgen.1011407.s008.xlsx-AD_Kunkle2019_neurons_hmagma-gene_name
Genes (26): ARHGAP45, ASCL5, BIN1, C1QTNF4, CACNA1S, CLU, EXOC3L2, FNBP4, GEMIN7, HBEGF, IQCK, KNOP1, LACTB2, MARK4, MTSS2, NDUFS3, NECTIN2, NUP160, PICALM, PPP1R37, PSMC3, PTK2B, TRIT1, UBE2N, VAC14, ZNF296

Column: pgen.1011407.s008.xlsx-PD_neurons_hmagma-gene_ensg; pgen.1011407.s008.xlsx-PD_neurons_hmagma-gene_name
Genes (45): BCL7C, CCNT2, CRHR1, CTF1, CTSB, DDRGK1, DYRK1A, EFNA3, FAM47E, GAK, GBA1, IGSF9B, KANSL1, KAT8, KLHL7, KNTC1, KRTCAP2, LMBRD1, LRRK2, LZTS3, MAP4K4, MAPT, NUCKS1, NUP42, ORAI3, PDHB, PRR14, PRSS53, SCARB2, SETD1A, SMIM15, SNCA, STX1B, TMEM175, TOX3, TRIM46, UBE2Q1, VKORC1, VPS26C, ZNF391, ZNF629, ZNF646, ZNF668, ZNF689, ZNF768

Column: pgen.1011407.s008.xlsx-MS_neurons_hmagma-gene_ensg; pgen.1011407.s008.xlsx-MS_neurons_hmagma-gene_name
Genes (43): ADCY3, AHI1, APOM, ATF6B, BCL9L, BRD2, C6orf136, C6orf47, CNRIP1, COG6, CTDSP2, DHX16, DIPK1A, EVI5, FKBPL, GTF2H4, HLA-DMA, HNRNPLL, HSPA1L, KAT5, L3MBTL3, LYNX1, MAPK3, MED26, MICA, NECAB1, P2RX3, PAGR1, PHGDH, PPP1R18, PPT2, PRRT1, PRRT2, RELL2, RNF19A, RXRB, SLC25A3, SOCS1, TAOK2, TMEM219, VARS2, VMP1, ZC2HC1A

Column: pgen.1011407.s008.xlsx-ALS_neurons_hmagma-gene_ensg; pgen.1011407.s008.xlsx-ALS_neurons_hmagma-gene_name
Genes (54): APOM, ATF6B, ATP13A2, ATP5PD, ATXN3, C16orf86, C6orf47, C9orf72, CENPT, CLCN3, CPEB1, CRHR1, CSNK2B, DERL2, DHRS11, EDC4, EFL1, FNBP1, GAB2, GAK, GGNBP2, GPANK1, HOMER2, HSPA1L, ICA1, IFNK, KCTD2, KICS2, KIF5A, LY6G5C, MEF2C, MLF2, MOB3B, NARS2, NME4, NUTF2, PISD, PRRT1, PSKH1, PSMB10, PTPRN, RAB11FIP3, RESP18, SHBG, SLC2A13, SLC9A8, SMARCC1, SNAI1, SOWAHA, THAP11, TMEM175, TSNAXIP1, USP35, ZKSCAN8
